Paper: PMC10321094 (part 12 of 15)
Gene lists read by software from the paper's tables and supplementary files (Rummagene). Names were converted to human gene symbols, whatever the organism studied; row order is not kept.

Column: final_pnc_supptables_bhad142.xlsx-Table_S14-Unnamed_169
Caption: HumanHap550 Genotyping BeadChip v1.1, Illumina HumanHap550 Genotyping BeadChip v3, and the Affymetrix AxiomExpress platform (**Supplementary Table 1**)  Click here for additional data file
Genes (121): RSBN1L, DNMT1, ALDH9A1, OGT, KIF1A, FA2H, PAK3, ARMC9, SYT11, FAR1, ARSB, GBA2, CYFIP2, GRIN1, SLC1A2, PBX3, FIBP, DSEL, RPL35, TCTN1, SLC19A3, SNCA, SLC19A2, TUBB, RRM2B, IGF2, SETD7, CUBN, PHACTR1, WDR11, PRDM16, ARL3, ZNF281, POU3F4, TP53RK, ST8SIA4, RFC2, TMEM158, FGFRL1, SLC6A1, KCNT1, RNASET2, TRAPPC11, CDK1, PPP2R2B, MLH3, NTRK2, SMC3, MPLKIP, CPT2, NPC2, PLP1, ATXN7L1, MPZ, THRB, LMNA, RAB18, CCT5, AP3B2, MME, DPYSL3, EPG5, ZNF217, POLR3A, SLC9A1, GLCCI1, PCBP2, PRKAR1B, KCNN3, ETHE1, AP4B1, NUP107, NDUFC2, OSTM1, CTNNB1, FLVCR1, ZFYVE26, KRIT1, SKI, MEGF10, ATP7B, DKK1, TCAP, NDP, FLI1, SH2B1, PDIA3, ISCA1, CNTNAP1, NECAP1, TTI2, NAA16, JRK, ESCO2, DYNC2I1, CNKSR2, MRE11, NT5C2, GPX4, PCNT, NOP56, DLL4, AMT, ZNF35, MBNL2, TRMT1, AASS, SPG11, SLC1A4, ARSA, FLII, COL4A1, SFMBT1, AMPD2, CREBBP, VRK1, FLNA, RNASEH2A, B3GAT1, HSP90B1, TRAPPC9

Column: final_pnc_supptables_bhad142.xlsx-Table_S14-Unnamed_170
Caption: HumanHap550 Genotyping BeadChip v1.1, Illumina HumanHap550 Genotyping BeadChip v3, and the Affymetrix AxiomExpress platform (**Supplementary Table 1**)  Click here for additional data file
Genes (118): PPP3CA, CDK5RAP2, NIPBL, CEP290, NDUFAF3, SH3TC2, SAMHD1, UFM1, SLC16A2, NSMF, CRIP2, ATXN7L3B, NACC1, DTX4, ZIC1, WDR11, ERBB4, LMNA, GPAA1, FAS, FLI1, JUN, ID4, COG2, PIP5K1B, CDC20, TMEM42, ANG, NDUFA2, COL6A1, CAPN1, TAF2, UFC1, LAMTOR3, ATP1A3, SNX10, CNIH2, PRNP, SEZ6L, DKK1, TPK1, OPTN, DNM1L, PIGV, TGFB1, LYRM7, CYFIP2, ST3GAL3, APP, FLVCR2, BCL11B, FBLN5, WBP1L, GTF2IRD1, FLCN, ZKSCAN1, NDN, CNKSR2, CKAP2L, SET, GLUL, CHMP2B, ATAD5, FLNA, SPG11, FKRP, DYNC1H1, MVK, PRKAR1B, MCC, CSPP1, NECAP1, PDE11A, POMT2, ALG9, TBK1, POLR1C, SZT2, TUBB, RAB18, ATL3, YWHAE, PTCH2, RPGRIP1L, NUS1, KCNAB2, MLH3, ACTR3B, CLIP2, LRP4, STX16, KCTD17, PCYOX1, ASS1, FAR1, MRE11, FOXRED1, POMGNT1, WDR26, MLYCD, ALDOA, CTNNB1, GIGYF2, FTL, KCTD6, POLG, ASCC1, DCPS, ANXA11, MTHFR, PHIP, SUGP2, ACTN4, CEP63, CTCF, FH, SLC1A4, SLC25A12

Column: final_pnc_supptables_bhad142.xlsx-Table_S14-Unnamed_171
Caption: HumanHap550 Genotyping BeadChip v1.1, Illumina HumanHap550 Genotyping BeadChip v3, and the Affymetrix AxiomExpress platform (**Supplementary Table 1**)  Click here for additional data file
Genes (121): NPHP1, FLRT1, CNP, COL13A1, CDK10, PEX3, ABCA1, ASNS, IDUA, THRB, NECAP1, AMT, AFAP1L2, CRAT, STS, GOLM1, SLC2A1, ASAH1, NKX2-1, MGME1, AR, MED12, FMR1, KLC2, FLNB, ATAD1, NDUFB3, XPA, SPECC1L, CNKSR2, SLC16A2, NSD2, TRAK1, PNRC2, PRICKLE1, MTMR14, MYCN, ATR, ALDH3A2, HSPG2, TIMM10, TCF12, DYNC1I1, KIAA1143, SLC30A10, GAD2, TBP, IGF1R, SLC25A4, BOLA3, SPTBN4, TWNK, SAMHD1, IL17RD, DNAJC5, POMT1, ADNP, CASK, PIEZO2, NPHP3, DCHS1, FH, BTBD10, SLC17A6, TUBB, AUTS2, MCM3, RAC1, CACNB4, GAN, NT5DC2, SLC1A2, ANXA2, CNTNAP1, COXFA4, COG2, AMPD2, CISD2, LAMA2, UQCRQ, MLH3, PUF60, STAMBP, AKAP12, IQGAP3, LRP5, SLC1A4, POLG, SLC25A15, TGIF1, COPS6, NTNG1, SNCAIP, NDUFAF4, SLC13A5, LHX2, ZFHX4, RIN2, SNX4, LMNA, CENPE, LOX, CRYAB, ZNF592, VPS13B, TNFRSF1A, ARMC5, PHACTR4, CIB2, ANK1, COG8, AGK, YME1L1, PORCN, VANGL2, NDUFA1, CDC25B, FLNA, MRE11, MASP1, SUFU

Column: final_pnc_supptables_bhad142.xlsx-Table_S14-Unnamed_172
Caption: HumanHap550 Genotyping BeadChip v1.1, Illumina HumanHap550 Genotyping BeadChip v3, and the Affymetrix AxiomExpress platform (**Supplementary Table 1**)  Click here for additional data file
Genes (125): NSD2, CYP2U1, CEMIP2, JAM3, ARSA, CHMP2B, ARX, YY1, APCDD1, INPP5E, CNTNAP1, DYNC2LI1, CRB1, VPS35, COL6A2, SLC35G2, STIL, FARS2, ATP1A2, TMEM107, MID1, CPLX1, GAN, TENM4, XPC, PHF6, SEMA3E, FRMD4A, AMT, GRID2, ANAPC16, AMPD2, FOXP1, HERC1, MOB1A, SLC25A26, ALDH3A2, TRAPPC11, ITGB3BP, SLC33A1, PTCH2, SERAC1, SLC2A1, GLUL, SLC13A5, COL13A1, SLC20A2, JPH1, RAP1A, GRIP1, MOCS1, RNASEH2B, XRN1, TYMP, MTMR12, BCL11B, RMND1, SHOC2, ARMC9, IL17RD, ARFGEF2, RTTN, FOXC1, SLC1A3, PACS1, EPG5, PPM1D, PIEZO2, CCT5, CDK10, RPIA, ZIC1, TDP2, B3GALNT1, EIF1B, SPINT2, SLC2A3, DLL4, ANK3, PPM1B, FLNA, LAMB2, SELENOH, LAMB1, ZNF302, NUS1, CCND2, SETD5, PHC3, SETBP1, EIF3J, CUL4B, CISD2, PIBF1, STAMBP, ANXA11, NDUFAF3, PPT1, POMT1, ASAH1, XPA, RNASEH2A, GTF2I, DEAF1, FOXRED1, SPTBN4, ATP13A2, EGR2, DONSON, WDR11, H3-3B, CDC25C, EP300, CENPF, SPRED1, ASPA, SLC22A23, CNOT2, MYD88, ZFR, OPA3, ARSL, PRDM16, PEX11B, ATRX

Column: final_pnc_supptables_bhad142.xlsx-Table_S14-Unnamed_173
Caption: HumanHap550 Genotyping BeadChip v1.1, Illumina HumanHap550 Genotyping BeadChip v3, and the Affymetrix AxiomExpress platform (**Supplementary Table 1**)  Click here for additional data file
Genes (121): SET, SNAP25, KHDRBS1, ASNS, SLC1A2, TMEM258, RPL10, MYOT, SPRY4, NCKAP1, RNASEH2A, TRAPPC2L, COG2, APCDD1, GNB1, PIK3R3, COX15, TOE1, WDR26, SIK3, ARL4A, PMS2, CUX1, MOCS2, UFM1, FKRP, CASK, ST3GAL5, EGR2, NPHP3, ACVR1B, DHX30, ARAP2, MSH2, FRAS1, SRGAP2B, SRD5A3, ANKRD11, ASPA, NSMF, IYD, ATP6V0A2, HNRNPA3, PSME2, INF2, CHMP2B, POMT1, MARCKS, ARX, SMS, RNASET2, GYS1, ASNSD1, B3GALT2, CEP63, TRIM36, UBE2T, PMS1, LARGE1, UBR1, FOS, CDC27, NDUFA9, FRMD4A, DYNLL1, MAN1B1, DCPS, PDSS2, DOLK, PEX3, MOV10, IGF1R, DSCAM, MSH6, TGFB2, SMC3, SLC18A2, NDUFA2, VLDLR, TSEN54, IDH3B, SLC16A2, SHANK3, DKK1, IGF2, GRID2, NAA38, KIF1A, PIBF1, TRAK1, VHL, ARPC1A, POMGNT1, TRAPPC11, PRKCG, NANS, CEP57, KY, GBA2, GRIN2D, CPT1C, ELN, DEAF1, CTNND2, HIKESHI, COX7B, SLC1A4, DYNC2I1, DNM1L, CTBP1, FMR1, SMAD9, ATP5ME, HIGD1A, CPAP, WDR45B, PRX, SLC19A3, SGSH, CRYAB, PCLAF

Column: final_pnc_supptables_bhad142.xlsx-Table_S14-Unnamed_174
Caption: HumanHap550 Genotyping BeadChip v1.1, Illumina HumanHap550 Genotyping BeadChip v3, and the Affymetrix AxiomExpress platform (**Supplementary Table 1**)  Click here for additional data file
Genes (123): SET, ECH1, GRN, HSPB3, PSAT1, NKX2-1, SORBS1, WDR11, PLEKHH2, SH3BP2, PUS7, OFD1, SIN3A, NDUFA10, GRIA4, PRNP, PPP1CB, DNAL4, COASY, DKK1, FOXRED1, DZIP3, NTNG1, POMGNT1, TOE1, RPS2, HPCAL4, CTC1, PDE8B, B3GAT1, XRCC2, DOCK6, NELFA, CREBBP, FMR1, PAFAH1B1, TRIM36, FTL, ABCC6, MMACHC, GTF2I, POMGNT2, TWNK, ZNF365, RNASEH1, NUDT4, NEBL, COG4, ATP6V1A, FGD4, INF2, RAP1B, RAC1, ERLIN1, EIF4G1, SPTBN4, EIF2S3, TNFRSF11A, DKC1, TGFB3, P2RY11, C1orf198, KCNH8, ZFR, WNT3, SELENOI, ATP6V0E1, SLC35A1, CENPK, FUS, ARVCF, RNASEH2B, NEDD4L, APOL2, ZNF501, REV3L, HSPB1, ASS1, NACC1, SLC1A2, TIAM1, DNM1, PTPRK, MYO5A, OSGEP, COL6A3, ATP13A2, SLC2A1, MYH14, ATP2B4, STMN4, NDUFAF5, KANSL1, CCT5, NSD2, KRAS, SLC20A2, NECAB1, RBPJ, AMPD2, BSCL2, CDCA2, KIF11, TCTN2, MDH2, SLC22A5, EMB, EPCAM, POLR3B, ARMC9, KALRN, VRK1, CCDC50, TRAK1, TUBGCP6, LIPT1, CNTNAP1, DHX30, ELN, XPC, MTHFR, KCNAB2, MTTP

Column: final_pnc_supptables_bhad142.xlsx-Table_S14-Unnamed_175
Caption: HumanHap550 Genotyping BeadChip v1.1, Illumina HumanHap550 Genotyping BeadChip v3, and the Affymetrix AxiomExpress platform (**Supplementary Table 1**)  Click here for additional data file
Genes (126): SLC9A1, AUH, AASS, OSTM1, LTBP2, NKX2-1, ASAH1, COASY, SLC9A6, PLP1, B4GALNT1, ARAP2, SLC25A24, SORBS2, DOCK6, CREBBP, AMT, ZFAND5, SLC20A2, GABRA3, PRNP, ATM, CDCA3, TOP2B, TGFBR1, PAH, IDS, MOB3B, CHD7, NR4A3, MED13L, SEC24C, STAMBP, SLC2A1, CCNH, ALS2, SNAP25, NACC1, ZFYVE26, KLHL13, ANK1, TSEN54, POMK, BAZ1B, MYH3, SDHA, ARID2, SEMA3E, ADAM22, SCO2, STAG3, MCOLN1, WFS1, AP4M1, PEX26, OTUD6B, HCN1, STXBP1, AIFM1, NSMF, TRMU, CYFIP2, CASK, FANCM, CUX2, LRCH3, POLG2, TSNARE1, EDEM3, FANCI, CACNA1A, INPP5E, COL18A1, DCHS1, SUCLG1, FBXL5, PNPO, PDE8B, RFTN2, HTR5A, ZSWIM6, KIF14, ARCN1, CNTNAP2, AP3B2, LMNA, AP4E1, TRIM32, RPS14, EPG5, NDUFAF6, GRIN1, CENPL, JRK, OFD1, RHOA, APC, TCIM, COXFA4, PRRX1, DNM1L, APP, HSD17B4, YWHAG, ARSA, CIB2, MTR, MAPK1, RTTN, ATP6V0A2, MFSD2A, WDR11, ANXA11, EXOSC9, GJC2, POMT1, B2M, TUBB, PAG1, OPA3, NFE2L2, B3GALNT2, SET, TLR4, AAGAB, FMR1

Column: final_pnc_supptables_bhad142.xlsx-Table_S14-Unnamed_176
Caption: HumanHap550 Genotyping BeadChip v1.1, Illumina HumanHap550 Genotyping BeadChip v3, and the Affymetrix AxiomExpress platform (**Supplementary Table 1**)  Click here for additional data file
Genes (124): PTCH2, GNS, ANK3, EPM2A, TBCK, FARS2, NECAP1, NDUFA6, FOXRED1, NTRK2, ALS2, CASK, PDE9A, DRC3, SELENOI, CEP152, ZSWIM6, POMK, APOE, SOX11, SETD5, ATP6V1E1, PMM2, MBD5, HNRNPH3, DHTKD1, ASAH1, NDUFAF6, PRKACA, RHBDD2, CENPM, MLH3, CDCA5, ATP1A3, LANCL1, VPS37A, FLVCR2, EED, ATN1, SDHB, ALDH3A2, FA2H, SNCB, GTF2E2, CALD1, IQCB1, SLC1A4, RSPO2, MFSD2A, TOMM22, CRMP1, B4GALT3, SLC1A2, MMACHC, SPG11, PEX3, FANCM, ARVCF, PDCD10, KRAS, RFXANK, IL1RAPL1, TMEM258, MRPL33, AP4B1, NBPF15, MTHFR, GABBR2, TMEM106B, SERF2, ZIC1, RPL10, AGTRAP, RFC2, PNISR, CEP290, YWHAG, CEP63, MYO9A, NPC2, POMT1, SLC12A6, SNRPN, CYFIP2, ARHGAP31, SUCLA2, NDUFAF3, SV2A, TIMM50, KIF15, CNKSR2, B4GAT1, PRPS1, UBE2T, MGME1, DMXL2, MTM1, SLC16A2, UFM1, SLC25A6, PPP1R15B, ANO10, VRK1, PUF60, ASS1, CALCRL, SLC25A12, EIF2S3, LARS1, GJC2, GTF2IRD1, CHURC1, KANSL1, SLC25A4, TK2, LARP7, CHD7, IKBKG, NOP56, IFRD1, CLTC, FBLN5, EEF1A2, SLC20A2

Column: final_pnc_supptables_bhad142.xlsx-Table_S14-Unnamed_177
Caption: HumanHap550 Genotyping BeadChip v1.1, Illumina HumanHap550 Genotyping BeadChip v3, and the Affymetrix AxiomExpress platform (**Supplementary Table 1**)  Click here for additional data file
Genes (120): LIN28B, FOXG1, CAPN2, SPG11, SLC25A1, EEF1B2, CTSB, SNX14, PAH, RPIA, ATAD3A, GTF2IRD1, SLCO2A1, PYCR2, KIAA1549, YWHAG, SLC1A4, MCPH1, B4GALT5, SLC25A5, BSCL2, OSTC, ARHGEF6, ZSCAN2, HNRNPK, TTI2, B4GAT1, TCTN2, SLC39A14, CCT5, CCDC22, PEX26, RSF1, KIF18A, TAL1, STAMBP, NAXD, TBK1, KCNAB2, SLC2A1, DOCK7, WNT3, ANKRD11, ZIC2, ARX, FLVCR2, DISP1, B3GALNT2, IARS2, HIKESHI, SAMHD1, BCR, DHTKD1, RAI1, MTSS1, LRSAM1, OPA3, TRAK1, KCNC2, SLC6A9, NDUFAF3, OFD1, POMT1, MRPS34, TRIM32, SEC24C, LARP4, TARBP1, TBC1D23, POLR3A, DYRK1B, SYNRG, WDR11, SLC18A2, CIB2, IDUA, FOLR1, WDFY3, OSGEP, MBD5, FOXRED1, FUS, CDCA8, RPL10A, FKBP1A, EBP, XK, CMSS1, PHLDA1, MYO1B, XRCC1, MYH7, STIL, ROGDI, CCND1, SOX2, ENG, TREM2, TGFBR2, SDHC, PRRX1, LZTS1, AIFM1, PEX11B, TUBGCP6, CENPN, AHNAK, POLR2D, EPCAM, DEAF1, JMJD1C, LARGE1, DPAGT1, SLC6A1, ASCL1, ZBTB18, VAC14, MPZ, SPIRE1, NUBPL

Column: final_pnc_supptables_bhad142.xlsx-Table_S14-Unnamed_178
Caption: HumanHap550 Genotyping BeadChip v1.1, Illumina HumanHap550 Genotyping BeadChip v3, and the Affymetrix AxiomExpress platform (**Supplementary Table 1**)  Click here for additional data file
Genes (121): SELENOI, ARVCF, RAB3GAP1, XPA, TMEM107, CASK, ALS2, SKI, DONSON, SLC25A19, ASAH1, MCTP2, TERF2IP, COL13A1, SPECC1L, SLC38A2, RFXANK, VPS37A, FOXRED1, SIN3A, KIF20B, ZBTB18, RPGRIP1, CEP290, POLR2J, KIRREL3, UNC80, ARV1, EHMT1, PODXL, DUSP1, MYCBP2, MAPK1, PIEZO2, MTR, PUM1, ATP1A3, PEX3, ZNF704, PRPF8, SCARB2, SPRY4, OGT, OSTM1, EDA2R, VPS35, IL10, DNAJC13, CDK13, COPS8, VCP, POLR1C, ATF7, OSGEP, CHD7, RPL36, SLC25A22, MTHFS, SLC4A1, PREX1, TMSB4X, LIMK1, BACE2, NUS1, OPA1, SUFU, NEB, KIAA0586, EIF3I, PABPN1, TBCK, SLC2A3, DGCR2, CDK10, ALDOA, BCS1L, EFNA5, SMC3, RBM5, ARFGEF2, ALDH6A1, NMNAT1, EPG5, SHANK3, SON, PRSS12, TMEM106B, UFC1, NUP133, ARF1, PDLIM5, MFAP5, TIMM50, CDK1, PPP2CA, CEP135, SLC16A2, CHMP2B, WDR62, SRGAP3, SPG11, AIFM1, RNF213, POMT1, FLCN, CD9, CIB2, AGPAT2, PRMT7, IGHMBP2, CENPO, EPCAM, ATP6AP2, CST3, SLC20A2, NBPF1, STAC3, CTSF, XRCC4, CASP3, NICN1

Column: final_pnc_supptables_bhad142.xlsx-Table_S14-Unnamed_179
Caption: HumanHap550 Genotyping BeadChip v1.1, Illumina HumanHap550 Genotyping BeadChip v3, and the Affymetrix AxiomExpress platform (**Supplementary Table 1**)  Click here for additional data file
Genes (118): DDHD1, MSH2, MAP3K4, IGBP1, TRIM2, CDK16, PDE8B, DPF2, VCP, RTTN, APP, SOX3, MYH11, ASAH1, SMTN, SUFU, NKX2-1, POLR3B, ALDH6A1, AGPAT2, KIF5B, VPS13B, ARX, NDUFA10, CSTB, PRKAR1A, CEP41, TRMT5, PEA15, OSGEP, APC, PEX3, VPS37A, FLII, GRID2, CEP63, ADNP, ARL3, NDUFB11, MTM1, SNCA, PSMG2, BACH2, SLC2A1, MTRR, TRAK1, NUP107, FAN1, ANKRD11, SNRPN, NAGA, TIMM50, CENPQ, COASY, STIL, ANG, CHEK2, CIB2, AGRN, WDR11, CSNK1G1, SAMHD1, RRM2B, VPS13D, RPS17, CFLAR, SDHD, SLC2A3, PPIG, TNXB, XRCC4, TMEM106B, CDK5, CD99, DEAF1, EGR1, ANKRD37, PPM1D, NDUFAF5, KIF22, FUS, PPP2R2B, ARMC1, CYFIP2, XPNPEP3, AGO2, TMEM138, PIGV, ERLIN1, RAC1, ERMARD, MYL12B, POMT1, MRPS34, ZMPSTE24, B2M, PPP2R1A, OTUD6B, SLC25A4, LGI1, XIAP, SERBP1, SYT2, PPOX, SLC25A1, GTF2E2, FA2H, FARS2, GRIN1, ARSA, NDUFA9, FAS, SLC30A10, SHANK3, NDUFB8, LIG4, SSTR2, MOB4

Column: final_pnc_supptables_bhad142.xlsx-Table_S14-Unnamed_180
Caption: HumanHap550 Genotyping BeadChip v1.1, Illumina HumanHap550 Genotyping BeadChip v3, and the Affymetrix AxiomExpress platform (**Supplementary Table 1**)  Click here for additional data file
Genes (120): HSPG2, PEX26, SLC25A15, B9D1, SPECC1L, BAG4, MPPED2, SLC6A8, CENPU, ASL, BDH2, CEP290, SLC1A2, SLC18A2, PPP3CA, RAB3GAP1, NAGLU, ANXA2, RFC1, RPL5, EIF4A2, DOCK7, SLC30A10, SOHLH1, KIF23, TMEM14B, PPP2R2B, SH2B1, POLG, GABRD, STAMBP, POLG2, CHP1, CHIC2, NDUFA10, SLC5A5, XPC, ATP7A, LIMK1, UBAC2, ALDH6A1, CLP1, FMR1, HTT, DHX30, SDCBP, SRSF3, CLIP2, IGHMBP2, GBA2, CISD2, COL12A1, IDUA, MMACHC, XPA, SHOC2, GOLGA6L4, TMEM107, TPRKB, DCAF6, PRKD3, ZSWIM6, DPF2, CDK5RAP2, FLCN, NUP88, SLC45A1, CCAR1, FLNA, CPT2, PMM2, COL1A1, TMBIM4, TUBB, NDUFS1, NUS1, MTFMT, TMEM240, LHX2, NAA15, SMURF2, UFM1, SMC3, SETD2, RNF135, COASY, GIGYF2, CSTB, AKAP12, GTPBP2, SPG11, CCDC22, EIF5A, RERE, CCDC88A, SETD5, ST6GAL2, PRLR, PDE4DIP, NRAS, CEP57, TK2, RFXANK, SZT2, OFD1, ADAR, RAB18, GFM1, MPLKIP, IKBKG, PON2, ADAMTS3, IHO1, PAK1, ACAD9, STAG2, KCNT1, RNASET2, OSGEP, ALS2

Column: final_pnc_supptables_bhad142.xlsx-Table_S14-Unnamed_181
Caption: HumanHap550 Genotyping BeadChip v1.1, Illumina HumanHap550 Genotyping BeadChip v3, and the Affymetrix AxiomExpress platform (**Supplementary Table 1**)  Click here for additional data file
Genes (118): SBF2, TRMT1, SLC9A6, SLC1A2, EDC3, MTM1, RAB18, MSH2, ARX, CLDND1, PRP4K, APOA1, AIMP2, TBCD, LARGE1, ANK1, SETD2, PIGW, FKRP, PLEKHG4, DKK1, CRAT, ATP1A3, SIN3A, NKX2-1, FAS, MTF2, PARP1, CDKN3, OTUD6B, MTHFR, VPS35, UBQLN2, SMARCA4, MMAA, ASCL1, ANAPC11, ASL, TMEM107, TMEM106B, AP4M1, CYFIP2, TMEM175, FLVCR1, PSAP, DNAJC5, SPATA7, EIF4E3, RNASEH2A, ST8SIA1, ANAPC16, ARID2, FANCI, CIT, KCNT1, CENPW, POMT1, PRKCG, TCIM, TRIM2, ARV1, PON2, PPP3CA, SCO2, ELN, KIF11, CNPY3, CAV1, VIPAS39, SMARCA2, KCNAB2, ARF1, ARSA, BBS1, TRAK1, KIF2C, TBK1, GRM1, MBOAT7, NDUFS2, GPAA1, PIEZO2, PCDHA6, BCAP29, MPDU1, FOS, TP53, MTRR, TACC1, PRKRA, RNF135, FMR1, AP4S1, PMM2, TARS2, SLC2A1, MVK, NAXD, IYD, GPT2, SUCLG1, OGDH, TBL2, B3GALNT2, EPG5, GABBR2, ROBO1, SAMHD1, ATP2B3, PDZRN3, CREBBP, MAP2, PNISR, NDST1, ATP1A1, DIXDC1, PARP2, ATP2A2

Column: final_pnc_supptables_bhad142.xlsx-Table_S14-Unnamed_182
Caption: HumanHap550 Genotyping BeadChip v1.1, Illumina HumanHap550 Genotyping BeadChip v3, and the Affymetrix AxiomExpress platform (**Supplementary Table 1**)  Click here for additional data file
Genes (121): EFNB1, RPL11, CEP63, UBB, SETD5, PRKCG, PNPLA8, PRKG1, ATP1A3, DHX30, SNCA, CNN3, LITAF, SUCLA2, CEP152, FOSB, DOLK, TMEM138, ANK1, PFDN1, PRODH, MYT1L, CEP290, WDR48, OGT, USH1C, JMJD1C, SBF2, TCF4, CENPA, EP300, CPEB1, PDGFD, CASK, SOX4, ARV1, TSEN2, MYLK, PIGT, SLC25A1, XPNPEP3, ATOX1, PTPN14, SH2B1, TNRC6C, DNAJC3, ST3GAL3, YWHAG, DPF2, SKIDA1, KCNAB2, YWHAE, SLC25A4, SLC25A12, PDE8B, SLC22A5, XPC, SMARCB1, AP4B1, CPT1A, SNCAIP, CTC1, NECAP1, DKK3, CA2, CPT2, NOP56, CYB5A, NDUFS3, SLC6A9, KLC2, NPHP3, ANXA4, PRNP, MECR, JRK, SIK3, CREBBP, TCTN2, GAN, SLC25A22, EHMT1, MTM1, SLC13A5, NDUFAF5, WHR1, SNRPN, SAR1B, FKRP, SLC9A6, RAB3GAP1, SOX10, GTF2E2, PFN2, IDH1, ZNF335, KIF4A, CSNK1D, AP1G1, CHMP1A, CCDC88A, SYT4, RANBP2, ELMOD1, CISD2, CNPY3, GBA2, TIMM50, AFF2, PSMA6, MSH2, ALDH4A1, ARX, TRIM32, BCAS3, CYFIP2, PHF6, CRKL, USP22, ANXA11, MOCS1

Column: final_pnc_supptables_bhad142.xlsx-Table_S14-Unnamed_183
Caption: HumanHap550 Genotyping BeadChip v1.1, Illumina HumanHap550 Genotyping BeadChip v3, and the Affymetrix AxiomExpress platform (**Supplementary Table 1**)  Click here for additional data file
Genes (121): BCAT1, CNTLN, MED25, RAB18, CPOX, ARID2, TBK1, B9D1, SMARCC2, YWHAE, PEX3, CRAT, REST, SAR1B, ATP2A2, SKI, ATR, ARFGEF2, APLP2, SMAD3, CHMP2B, MBD5, MPC1, VPS13A, NGLY1, POMGNT2, GTF2I, NBAS, PSMC3, GABRA1, RARS1, FTH1, FOXG1, YWHAG, COG7, EP300, COX7B, TOMM20, SLC25A1, DOLK, CEP192, SRGAP3, SASS6, DEAF1, TRIM33, FRG1, BCR, FLCN, EML1, TUBGCP6, SPTBN4, AKT3, DPY19L3, RUBCN, BDNF, HTT, FUZ, TAF15, RNASEH1, JMJD1C, DCPS, MLXIP, STS, SEMA3E, PLS3, ATAD1, RNASEH2A, KNSTRN, EPG5, GNB5, DPYD, CAV1, IL17RD, CCDC80, CEP41, PPP2CA, RAD23B, NTNG1, RFC2, CRBN, RHOA, SLC1A2, GRIN2B, GRIN2D, BRAT1, CHMP1A, ASAH1, INPP5E, CYFIP2, ANK3, TOE1, PMP2, DOCK1, NACC1, APEX1, OSGEP, STAMBP, CNTNAP1, NUP107, WDPCP, MOCS1, POLR3B, MAP3K20, SPCS2, KCNAB2, PDHB, IL12A, BSCL2, PMPCB, TACC2, PCDH9, OFD1, BBS2, FTL, PIEZO2, ZSWIM6, SLC20A2, THOC2, SLC7A14, ATIC, CENPE

Column: final_pnc_supptables_bhad142.xlsx-Table_S14-Unnamed_184
Caption: HumanHap550 Genotyping BeadChip v1.1, Illumina HumanHap550 Genotyping BeadChip v3, and the Affymetrix AxiomExpress platform (**Supplementary Table 1**)  Click here for additional data file
Genes (118): H2BC21, TARS2, CEP57L1, ARFGEF2, SPRY4, CASK, ASNS, TMEM106B, ELN, RFTN2, RAB8A, MAP9, NOP56, KMT2D, POMGNT2, CNTNAP1, FMR1, CRBN, PUF60, OFD1, FRAS1, ENTPD1, POU3F4, SLC22A5, GBA2, B3GNT2, CNPY3, TRAK1, SMAD4, PPP3CA, TMEM240, TBP, USP8, SLC1A4, PRPS1, PSMC2, SINHCAF, RERE, FGFRL1, PCDHGB1, SLC33A1, IFT140, XRCC4, PPT1, SZT2, OPHN1, MTM1, NDUFAF3, RTTN, SERAC1, SLC25A1, CENPF, TAPT1, BCL11A, SHANK3, NDUFB3, SLC35A1, SRSF3, APOE, EML4, MAPK10, RBMXL1, MGST3, ZNF365, MTRR, NDUFAF6, SMARCE1, POMT1, PODXL, CD81, ARIH2, ST8SIA1, NDUFV1, DLL4, DUSP6, COX10, ARF1, ARVCF, B3GALNT2, CSTB, STX16, IDH2, SLC13A5, IGF2, FRMD4A, ARHGAP18, ZIC2, TENM4, CPT1A, MOCS2, CTNNB1, NTNG1, TRAPPC12, SPIDR, PIGL, CTC1, MPL, FXN, FOXG1, TMEM138, ZBTB20, ATN1, JRK, TXN2, TRAPPC6B, PPP2R5D, PRNP, ATRX, VPS35, STAG2, GRIN2D, PALB2, ATP13A2, ERP29, TRMU, ZFHX2, GMNN, LDHA

Column: final_pnc_supptables_bhad142.xlsx-Table_S14-Unnamed_185
Caption: HumanHap550 Genotyping BeadChip v1.1, Illumina HumanHap550 Genotyping BeadChip v3, and the Affymetrix AxiomExpress platform (**Supplementary Table 1**)  Click here for additional data file
Genes (119): RFX7, NBN, CCDC88A, IGHMBP2, SDHA, APP, ARSA, TTC14, RNF4, SLC13A5, WDR26, RIT1, PROB1, PPT1, IYD, CIT, BCS1L, FUS, EDNRB, XRCC1, CASK, NDUFAF3, ARSB, ENO2, WFS1, CHAF1A, NMNAT1, SHOC2, THBS1, MOCS2, CHST15, RNASET2, TAF13, MTFMT, B9D1, WDFY3, MED25, MYO1B, WDR11, VPS35, RAP1A, RFC2, SMS, ARX, PEX3, LBR, NSD1, BCAP31, MUC1, ASPA, PRPS1, HESX1, CACNB4, GAN, CRADD, FOLR1, HCN1, POR, ANK1, PRICKLE1, RBP1, CST3, CDK5RAP2, IER2, RFXANK, FKRP, FADS1, CYFIP2, MCOLN1, PSMA2, IKBKG, LSM4, IBA57, SLC2A1, GPATCH8, EBP, LETM1, MEGF10, TRAPPC12, ARHGAP29, MTOR, SLC19A2, SLC6A9, OFD1, POMGNT1, PRKCG, GRM1, RLIM, PPP2R2B, RNASEH2A, RAI1, UFM1, CD9, BSCL2, FXN, YWHAG, HBB, TUBA1C, RPL15, FAM161A, CTNNB1, PMP22, BCL11B, PINK1, FNIP2, STX16, MRPS34, ZNF638, CENPI, PEX26, PPP2R1A, CDK13, TLR4, EEF1A2, PCDHGC4, NECAP1, TBK1, SH2B1, ATP1A1

Column: final_pnc_supptables_bhad142.xlsx-Table_S14-Unnamed_186
Caption: HumanHap550 Genotyping BeadChip v1.1, Illumina HumanHap550 Genotyping BeadChip v3, and the Affymetrix AxiomExpress platform (**Supplementary Table 1**)  Click here for additional data file
Genes (116): ATP1A2, CPAP, PPARG, DOLK, DDX21, SDHD, SETD2, NAXD, RAB3GAP1, CHEK1, MAD2L1, ARX, DLL4, RAP1B, MTM1, NDUFB8, MPLKIP, ATM, SDHA, SLC25A4, THRA, FLCN, FAN1, RBMS3, BCL7A, RAB10, PDYN, KDM1A, NDN, IGF2, SGSH, SENP5, COL3A1, STX16, GABBR2, LRP4, HMGA2, SPRY4, TTC28, TRAK1, GBA2, RPL7L1, ASF1A, CD59, MMACHC, ARV1, CCBE1, RP2, PODXL, DYNC1LI2, PHC1, PAH, CDK6, ATP2B3, SLC6A1, TUBB, EPB41L2, MSTO1, SATB2, GRM1, RPL23A, SLC1A3, CEP63, WASHC2C, POMGNT1, GTF2IRD1, MARS2, SHPRH, KIF1A, TOE1, DCPS, FANCI, IRS2, CEP290, RAB3IP, POLR3B, MAPK1, SLC1A2, GABRA1, HADH, PHF6, SLC2A1, CTNNB1, PRKCG, SLC16A2, ALDH6A1, RNASET2, ASPA, JPH3, OTUD6B, SLCO5A1, BEAN1, ASAH1, FARS2, CTBP1, KIAA1549, PDCD10, FXN, ATP2A2, CD99, CTC1, WDR73, FANCM, COX15, EPB41L1, OSTM1, NECAP1, RPL18, ARL4A, CHCHD10, TTC33, PUF60, CILK1, CLNS1A, NDUFS4, KCNAB2

Column: final_pnc_supptables_bhad142.xlsx-Table_S14-Unnamed_187
Caption: HumanHap550 Genotyping BeadChip v1.1, Illumina HumanHap550 Genotyping BeadChip v3, and the Affymetrix AxiomExpress platform (**Supplementary Table 1**)  Click here for additional data file
Genes (115): ZFYVE26, UNC5D, KCNAB2, SDHD, TUB, ERBIN, DKK1, APEX1, SMARCB1, TBK1, TRIM37, TFG, GAN, ENG, BDP1, NTNG1, SLC2A3, ALG2, GIGYF2, RNASET2, SLC25A4, CENPK, RIC8B, DNAJC5, BBIP1, NDUFS8, MKLN1, OPA3, XRCC1, CSNK2A1, CLIP2, ASS1, MYO5A, SLAIN1, GTF2IRD1, VAC14, RLIM, POU3F4, FKRP, SMS, ATP1A3, MTFMT, MTM1, CCNK, ANGPT2, EEF1A2, SLC16A1, COASY, HSPD1, NSD2, FARS2, OFD1, TSEN2, RSPRY1, MORC2, POLR3A, PORCN, NTRK2, NACC1, SLC6A8, CISD2, KIF1C, ARID2, SEMA3E, SUFU, TRIM32, FER, GNPAT, FUZ, FOXRED1, OTUD6B, DNAJB14, PRPS1, PLP1, AMT, RTTN, TMEM106B, RPL41, SKI, TREM2, SNX6, GTF2I, JUND, PRKDC, HTRA2, UFC1, CREBBP, MDK, FBXO11, XRCC4, KANSL1, LIPT1, SELENOI, EIF4G1, NDUFAF6, PLCL1, TRAK1, RAB18, CCN1, EPB41L4A, RFWD3, AP3B1, NDP, POLR1C, CHP1, NDUFS7, APC, RWDD1, TULP4, CDK4, STAG2, ATG9B, ATF7IP, EVI5, ATP13A2

Column: final_pnc_supptables_bhad142.xlsx-Table_S14-Unnamed_188
Caption: HumanHap550 Genotyping BeadChip v1.1, Illumina HumanHap550 Genotyping BeadChip v3, and the Affymetrix AxiomExpress platform (**Supplementary Table 1**)  Click here for additional data file
Genes (115): RPRML, EXOSC2, LMNB1, B3GLCT, DHX30, MAPK10, FBXO7, EEF1A1, FLVCR1, ASAH1, VBP1, NDUFV2, AUH, CIT, SPG11, ZFPM2, PUF60, SCFD1, LRATD1, GNB4, VPS35, PCCA, OSTM1, HARS1, TPRKB, UBE2T, RNASEH2A, TUBB, NUS1, FAS, IKBKG, ZC2HC1A, SAXO6, ERLIN1, JRK, POMGNT1, PCNT, NDUFA1, SLC4A4, RNF213, PRKRA, SEC24C, MFSD8, TMEM138, TIMM50, TBL1XR1, APP, EPHA7, AURKAIP1, BEX2, HIKESHI, CACUL1, ALG2, DCHS1, UQCRQ, TCOF1, MKRN3, RNMT, RRM2B, ALDH7A1, LETM1, CENPL, TARDBP, SNAI2, POLR3A, MLYCD, ATP5F1E, FOXP1, SUGP2, SLC13A5, AHDC1, IL17RD, IDUA, DAD1, WDR26, COL4A1, PIGT, RAB3GAP1, TOE1, EMX1, LRP5, CLDND1, ALS2, GNPAT, RPLP1, UNC13A, SLC6A9, VCP, RERE, PAH, DPM1, TXNIP, ZNF335, NSD2, VAC14, SNAP25, IER3IP1, SLC6A1, SLC44A4, CISD2, B4GALNT1, SLC30A10, ALX3, CTBP2, CEP135, EHMT1, P2RY11, XPR1, KDM6B, FAN1, SMN1, FOXK1, REV3L, PMS2, YWHAE

Column: final_pnc_supptables_bhad142.xlsx-Table_S14-Unnamed_189
Caption: HumanHap550 Genotyping BeadChip v1.1, Illumina HumanHap550 Genotyping BeadChip v3, and the Affymetrix AxiomExpress platform (**Supplementary Table 1**)  Click here for additional data file
Genes (112): FARS2, PPP1CB, FRMD6, ZIC2, NSD2, YWHAG, KIAA1549, CTSB, PTCH2, ARG1, MIS18BP1, RANBP6, EPRS1, B4GALT1, POMT2, SLC25A20, PEX26, NELFA, HADHA, SLC1A2, EIF2B1, STX11, SYNGAP1, CASK, SOX5, MVK, SHANK3, TREM2, MYO7A, D2HGDH, GLO1, TDP1, PTRH2, RNASEH2A, SIX5, EOGT, MSTO1, DOCK1, SDC3, PCCB, NDUFS1, ENTPD1, POLG, ARX, ALX3, PPM1D, GBA2, RPS6, CUL4B, CYFIP2, SCN3B, MMACHC, CISD2, LMNB1, NDUFA2, PCCA, KCTD13, ATP1A3, CEP57, APP, ALG13, CENPN, FUBP1, PRKCG, CEP152, SCARB2, NUBPL, CEP41, TBCK, SMARCA1, RAB3GAP1, CCDC22, CNKSR2, POLR3B, PRKAR1A, MORC2, RERE, SMN1, PON2, HCN1, FLCN, SMC3, IKBKG, PRNP, NDUFAF2, ARL3, CILK1, CDV3, BEX4, SYF2, CTNNA2, PMPCB, KLF4, ZNF462, CNN3, RPL23A, UBR2, NT5C2, CSMD2, NPC2, TBK1, PEX3, FRMD4A, BOLA3, BSCL2, LTBP3, ATP5PF, COL18A1, KCNAB2, TFAP2A, CKAP2, ZNF335

Column: final_pnc_supptables_bhad142.xlsx-Table_S14-Unnamed_190
Caption: HumanHap550 Genotyping BeadChip v1.1, Illumina HumanHap550 Genotyping BeadChip v3, and the Affymetrix AxiomExpress platform (**Supplementary Table 1**)  Click here for additional data file
Genes (113): CHD7, GRM1, FUCA1, PEX26, UBXN4, STAC3, SLC1A4, KCNT1, SLC18A2, TSEN2, GPX4, SPG11, CCND2, ZFR, WASHC2C, UBE2T, SPRY2, COXFA4, VAC14, MTTP, FUS, KLHL15, PMS1, MAP3K20, CKAP2L, PPP3CA, MTR, PRF1, BEX5, GTF2F2, IDUA, BCAP31, COMT, EHMT1, CUX2, WDR45, SLC1A2, INPP5E, KIF7, RPRD1B, SMARCC2, TRAF7, HIKESHI, RAI1, RNASEH2A, ANKRD11, OPHN1, ATP2A2, CUL4B, PAK3, BLOC1S1, CENPO, EGR1, CNTNAP2, RAB18, PCCB, ARFGEF2, SNCA, UFM1, NGLY1, RREB1, CCSER1, CTC1, HADHB, GCC2, NTNG1, PHACTR1, WDPCP, CTSK, SMN1, SLC20A2, SF3B4, EEF1D, SORL1, CASK, ARL3, TNXB, NUP133, TRAPPC12, BLM, UQCC2, COX5B, EPCAM, TOE1, MKI67, FKRP, B3GALNT2, COX20, SOX1, IL1RAPL1, ROGDI, GRN, LIMS2, GGH, NDUFS2, EPS15, BUB3, SLC7A14, GAN, RNF213, NAE1, NPIPB3, CEP290, FAS, LRP2, TSEN54, OPA1, CYFIP2, NUS1, SETX, POMGNT1, NTRK2, ARMC9

Column: final_pnc_supptables_bhad142.xlsx-Table_S14-Unnamed_191
Caption: HumanHap550 Genotyping BeadChip v1.1, Illumina HumanHap550 Genotyping BeadChip v3, and the Affymetrix AxiomExpress platform (**Supplementary Table 1**)  Click here for additional data file
Genes (114): CNPY3, BIVM, UTP6, COASY, ST8SIA5, XIAP, EHMT1, CEP63, UBAC2, RPS21, LYRM7, MTFMT, DPM2, RPS3A, SLC8A2, ATIC, SGCA, GUCD1, NLRP1, BTG1, SAMHD1, S1PR1, UNC80, COX6A1, MND1, POLG2, FOS, CHMP2B, ACTG1, SIX3, STAG3, PMPCB, SOD1, ERC1, ZIC3, PDE8B, PPT1, UQCC2, PEX11B, PUM1, MAPRE1, FLI1, PPP2R2B, NACC1, UXT, UFM1, CPT1A, NUFIP2, SETD5, ATP2B3, MTTP, HARS1, TPK1, SPG11, PEX3, B3GALNT2, BDH2, ZFR, HTT, CNKSR2, CYFIP2, ARNT, NECAP1, SAMD9, TUBB, FAS, CDK10, IGBP1, VHL, TCAP, TBL2, TWNK, CCT5, GBA2, SETBP1, PRKAR1B, PROM1, MTR, FTL, TRAF7, DNAJC13, EIF2AK2, ASL, AP3B2, GPATCH2, MYF6, RPGRIP1L, RAB3GAP1, FA2H, AP3D1, SLC6A8, RAB18, PRKAR1A, TMEM138, AGO1, NAGA, B9D1, CNTNAP1, GIGYF2, PNKD, LRP6, CENPU, YWHAG, SLC25A1, CKAP5, FBXO25, MSH2, ASNS, YWHAE, CEP164, NSD2, SIL1, SNAP25, GOLIM4

Column: final_pnc_supptables_bhad142.xlsx-Table_S14-Unnamed_192
Caption: HumanHap550 Genotyping BeadChip v1.1, Illumina HumanHap550 Genotyping BeadChip v3, and the Affymetrix AxiomExpress platform (**Supplementary Table 1**)  Click here for additional data file
Genes (116): IARS2, ALDH7A1, TUBGCP6, SNRPN, TCF4, MPLKIP, CREM, UQCRQ, SHANK3, GAA, NARS2, HARS1, ARVCF, GTPBP2, ABCF1, PUF60, CENPW, UBE2M, MRPS34, SLC25A13, SNAP25, SYP, OPHN1, PRKRA, SLC39A4, NDUFS3, TGFBR2, SLC20A2, ABCA1, TDP1, TRAK1, CKB, SAT2, BSG, TREM2, LRRC58, RAB33B, DEAF1, FARS2, LDHD, ARX, TMEM240, GBA2, CNKSR2, ASCC1, NEB, WNT3, STAMBP, SLC1A4, ATP6V1A, ATP13A2, RRM2B, PPP1CB, CDK10, MRPL47, MAST1, PAFAH1B1, MEIOB, CTNNA2, B9D1, GEMIN4, PRNP, SLC25A19, TRIR, PAK3, PDIA3, RAB18, SIL1, VAMP2, ATP1A2, MTR, ARMC9, ARSA, SACS, MYCN, HSPB8, MIDN, SLC8A1, NACC1, VPS35, NECAP1, GPM6A, CNTNAP1, ALS2, RERE, FTL, GTF2A1, ZNF714, CTC1, SKI, FLI1, HSPA5, FLII, SLC6A8, TAF15, NELFA, FOSB, FBXO11, COX7B, SLC2A3, MPV17, ERC2, BRD7, SPAST, STX16, EMP2, WDR73, CHD7, OTUD6B, PEX3, NDUFAF5, SELENOP, TTI2, FRY, XPA, CHMP2B

Column: final_pnc_supptables_bhad142.xlsx-Table_S14-Unnamed_193
Caption: HumanHap550 Genotyping BeadChip v1.1, Illumina HumanHap550 Genotyping BeadChip v3, and the Affymetrix AxiomExpress platform (**Supplementary Table 1**)  Click here for additional data file
Genes (117): NF1, BAG3, HBB, FLII, SMPD1, PPP3CA, XPC, PRNP, AR, SIL1, ZSWIM6, CRAT, SENP7, CEP63, RAB10, CKS1B, COG2, TARDBP, SELENOW, TMEM123, CEP290, C2CD3, AP4B1, NDUFA9, IMPDH1, VIPAS39, PIGT, JUND, RSPO2, BEST3, CHMP2B, TOE1, RERE, PEX26, ZNF335, SUFU, WDR17, ATP1A2, CACUL1, DISP1, IFT74, MCOLN1, DCAF5, ELN, SMARCA4, ETV1, RTTN, GABRA1, NDUFV1, SLC6A9, FTL, MPLKIP, CSTB, SMARCB1, TRMT1, SLC25A15, MOCS1, CDK10, NDUFA11, WNT1, TBCK, SLC39A4, UFC1, FADD, TP53, MEIS1, NEK2, ZFR, POLR3A, MVK, OPHN1, SAMHD1, MYD88, TYMP, PODXL, CST3, LMX1B, MARCKS, KATNAL1, DOLK, MPZ, MSI1, EML1, CEP55, MSH6, SLC25A1, PRSS12, ARFGEF2, TRAK1, BTBD3, FMR1, APOA1, IL6ST, BAG5, OPA3, ATP1A1, CEP135, POLG, ALS2, MRPS34, KDM5B, OTUD6B, SLU7, CHD7, CASK, VPS37A, ZNF518B, CEP152, BRINP1, CTH, RIN2, PRKAR1B, HDAC6, ABHD12, TRIM9, GLRX, ENO1
